Source: Rummagene, which extracts columns of genes from supplementary tables. Genes are given as human symbols even where the study used another organism, and not in the table's order.

Genes (15): ADAM17, PRKCB, PRKCA, PDE5A, MMP13, PRKCG, MMP1, TUBB1, CDK4, LIPC, MMP9, FTO, CDK2, MMP3, PRKCH
Column: DataSheet1.docx-2-Common_name
Caption: Click here for additional data file

Paper: PMC8647038
